Paper: PMC11163020
Gene lists read by software from the paper's tables and supplementary files (Rummagene). Names were converted to human gene symbols, whatever the organism studied; row order is not kept.

Column: v319.xml-Table_1-Gene
Genes (5): CCDC9, M1AP, SPAG6, TKTL1, TUBA3C
